Paper: PMC7817029
Gene lists read by software from the paper's tables and supplementary files (Rummagene). Names were converted to human gene symbols, whatever the organism studied; row order is not kept.

Column: pmed.1003513.s012.docx-0-Biomarker; pmed.1003513.s011.docx-0-Biomarker
Caption: Submitted filename: Answer to Comments from the Editor and Reviewer.docx  Click here for additional data file
Genes (22): CCL2, CCL20, CCL3, CCL4, CD40, CSF1, CX3CL1, CXCL1, CXCL6, HGF, IL18, IL4, IL6, KITLG, MMP10, NGF, S100A12, SIRT2, TNFRSF11B, TNFSF10, TNFSF11, TNFSF14
